Paper: PMC5477500
Source: Rummagene, which extracts columns of genes from supplementary tables. Genes are given as human symbols even where the study used another organism, and not in the table's order.

Column: ncomms12914-s3.xls-2_DEG_negative-Gene_Symbol
Caption: Supplementary Data 2DEGs which show negatively correlated expression pattern with H3F3A
Genes (48): LGALS9B, KRT20, SERPINI1, NTS, NR4A2, FGB, PLAAT4, GABARAPL1, BRINP3, SULT2B1, BPIFB1, B3GALT1, FGA, LRRN3, EPCAM, FGL1, KRT4, AGR2, FGG, TRIM31, SPDEF, VSIG1, SCN3A, FSTL5, RFC1, ASAH2, BPIFA1, CEACAM6, LGSN, FLRT3, BCAS1, TNFSF10, CALCRL, CEACAM5, UPK3B, SCEL, OAS1, CFH, PAGE5, SLC2A3, ANG, CA11, HS3ST6, OR8B8, TM4SF20, NOX1, IFITM1, LYZ

Column: ncomms12914-s2.xls-1_DEG_positive-Gene_Symbol
Caption: Supplementary Data 1DEGs which show positively correlated expression pattern with H3F3A
Genes (87): RASSF10, STC1, TNC, IL1A, IRAK2, ALOX5AP, LRRC15, PLEK2, ZNF440, VSTM1, CCBE1, GPR87, PALMD, MT1A, TREM1, SH2D1B, SRPX, KLK6, MMP13, IGFL1, SNAI2, FLRT2, FOSL1, LCE1F, CPA4, ENTPD4, LAPTM5, MMP9, CTSE, CD22, GPR50, SPOCK1, CDCP1, LCE3D, PRDM8, COL5A1, GKN2, MOB3B, TMEM158, OR1E2, ITGA11, SERPINB2, PTX3, GREM1, CD82, NAP1L3, MMP1, HBEGF, FBXL13, EYA2, LAMC2, TNFRSF9, TOX, ACTBL2, INPP5D, SSX2, IL32, ADAM19, CA8, LYPD1, PEAR1, KCNH1, H3-3A, LY6K, KRTAP1-1, ARHGDIB, LYZL1, DES, ABLIM3, IL1B, IL13RA2, SSX1, CALB2, CGB8, SPANXC, NDUFA9, NIPAL4, GRPR, CCN2, PCDHB13, BMPER, TSPAN2, TAS2R46, OR51B5, AOX1, OLFML3, PMEPA1
